Paper: PMC12102139
Source: Rummagene, which extracts columns of genes from supplementary tables. Genes are given as human symbols even where the study used another organism, and not in the table's order.

Column: 12015_2025_Article_10848.nxml-Table_3-Genes
Genes (6): IL10 HSP90AA1 NR4A1 IFNB1 VEGFA F2R
